Paper: PMC9908004
Gene lists read by software from the paper's tables and supplementary files (Rummagene). Names were converted to human gene symbols, whatever the organism studied; row order is not kept.

Column: fimmu-14-1083069.nxml--Enzymes
Caption: (ECM), and cell cytoskeleton, which are fundamental for proliferation, invasion, and metastasis (83–86) ( **Table 2**)  Enzymes of glycolysis in HCC, their functions, and their impacts on therapyGLUT-1miR-505HK2PHIPFKGAPDHPKLDH
Genes (5): A4GALT, GAPDH, GPI, HK2, SLC2A1
